Paper: PMC4514975
Gene lists read by software from the paper's tables and supplementary files (Rummagene). Names were converted to human gene symbols, whatever the organism studied; row order is not kept.

Column: 12935_2015_Article_222.pdf-2-Table_2
Genes (11): PLAC8, C7, C12orf57, C9, C2, BBS9, SUPT20H, C4A, C5, C6, C3
